Paper: PMC12184169 (part 7 of 9)
Gene lists read by software from the paper's tables and supplementary files (Rummagene). Names were converted to human gene symbols, whatever the organism studied; row order is not kept.

Column: KCCY_A_2402191_SM0083.xlsx-CCL218-LowGene5
Genes (1852): AAMP, ABAT, ABCA1, ABCA2, ABCA5, ABCA7, ABCC1, ABCC3, ABCD4, ABHD5, ABL1, ABL2, ABLIM3, ACAA1, ACACA, ACAD8, ACADM, ACADVL, ACER3, ACIN1, ACOT4, ACOT7, ACOT8, ACOX1, ACOXL, ACP2, ACSF3, ACSL1, ACSL5, ACSS1, ACTB, ACTG1, ACTN1, ACTN4, ACTR1A, ACTR3, ACVR1B, ACVR2B, ADAM15, ADAM17, ADAM22, ADAMTS7, ADCY3, ADCY5, ADCY7, ADK, ADRA2A, AEN, AGMAT, AGTPBP1, AHCY, AIFM1, AIMP2, AIP, AK1, AK2, AKAP5, AKAP6, AKAP9, AKIP1, AKR1C3, AKT1, AKT1S1, AKT2, ALAD, ALCAM, ALDH1A1, ALDH1B1, ALDH1L1, ALDH4A1, ALDH9A1, ALG1, ALG5, ALKBH2, ALKBH4, AMBRA1, AMIGO1, AMIGO3, ANAPC2, ANAPC4, ANAPC5, ANAPC7, ANG, ANK3, ANKRD17, ANO9, ANXA1, ANXA3, AP1S1, AP1S2, AP2A1, AP2S1, AP3D1, AP3M2, AP4M1, APC2, APEX1, APLN, APOE, APP, APRT, AQP2, AQP3, AQP5, AQP7, AREG, ARF1, ARF4, ARFGEF2, ARHGAP1, ARHGDIA, ARL13B, ARL2, ARL2BP, ARNT, ARPC1A, ARPC1B, ARPC3, ARPC4, ARPC5L, ARRB1, ARRB2, ARSB, ASCC2, ASF1A, ASF1B, ASNSD1, ASPH, ASRGL1, ATF1, ATF3, ATF4, ATF5, ATF6B, ATG12, ATG13, ATG4B, ATIC, ATM, ATOH8, ATP1A1, ATP1B3, ATP2A1, ATP2A2, ATP2B4, ATP2C2, ATP6V0A1, ATP6V0A2, ATP6V0D1, ATP6V0E2, ATP6V1B1, ATP6V1D, ATP6V1F, ATP6V1G1, ATP8B2, ATP9A, ATP9B, ATR, ATRX, ATXN2, ATXN3, AUP1, AURKB, AVIL, AXIN1, B3GALT6, B3GNT9, B4GALT1, B4GALT3, B4GALT5, BACE2, BAD, BAG1, BAG3, BAHCC1, BAIAP2, BAK1, BATF, BAX, BAZ1B, BBC3, BBS1, BCAN, BCAP31, BCCIP, BCL10, BCL11B, BCL2L1, BCL2L12, BCL3, BCL6, BCL9, BCR, BDH1, BDH2, BECN1, BET1, BGN, BHLHE41, BICD2, BID, BIN1, BIN3, BLOC1S1, BLOC1S2, BLOC1S3, BMAL1, BMF, BMP1, BMP4, BPGM, BRAF, BRCA1, BRCA2, BRD4, BRIP1, BRSK1, BSG, BTC, BUD31, BYSL, C1QBP, C2CD2L, C4BPB, CACNA1D, CACNA1H, CACNA2D2, CACNB3, CAD, CALM1, CALR, CALU, CAMK1D, CAMK2B, CAMTA2, CAPG, CAPN1, CAPN2, CAPN9, CAPZB, CARD9, CARM1, CARS2, CASP10, CASP2, CASP3, CASP8, CASP9, CAT, CAV1, CAV2, CBFB, CBL, CBX8, CC2D2A, CCDC40, CCDC66, CCNB1IP1, CCND1, CCNE1, CCNL1, CCS, CCT2, CCT3, CCT5, CCT6A, CCT7, CCT8, CD14, CD24, CD276, CD2BP2, CD44, CD55, CD59, CD63, CD74, CDC14A, CDC16, CDC25B, CDC34, CDC37, CDC42, CDC42EP3, CDC6, CDK2, CDK5, CDK5R1, CDK6, CDK8, CDK9, CDKN2A, CEACAM1, CEBPA, CEBPB, CEBPG, CELSR1, CENPF, CEP72, CERS2, CETN2, CFL2, CFTR, CGN, CHAF1A, CHCHD4, CHD7, CHID1, CHMP1A, CHMP2A, CHMP4A, CHMP7, CHPF, CHSY1, CIC, CIRBP, CISH, CKB, CLASP1, CLASP2, CLCF1, CLDN15, CLDN2, CLNS1A, CLP1, CLSPN, CLSTN3, CLTC, CLU, CNGA1, CNKSR3, CNOT1, CNOT2, CNOT7, CNP, CNPY2, COASY, COBL, COL16A1, COL1A1, COL27A1, COL9A3, COMT, COPE, COPS3, COQ4, CORO1A, COX10, COX11, COX17, COX5B, COX7C, CPAP, CPLX1, CPSF1, CPSF3, CPSF4, CPSF7, CPT2, CREB1, CREB3, CREBBP, CRIP1, CRIPTO, CRK, CRTC2, CS, CSGALNACT1, CSK, CSNK1D, CSNK1G2, CSNK2B, CSPG4, CSRP1, CSTF2T, CTBP1, CTBP2, CTC1, CTDNEP1, CTDP1, CTNS, CTR9, CTSA, CTSH, CTSZ, CUEDC2, CUL1, CUL2, CUL3, CUL4A, CUL4B, CUX1, CWC27, CXCL11, CXCR4, CXXC1, CXXC4, CYB5R1, CYBA, CYC1, CYFIP1, CYLD, CYP1B1, CYP24A1, CYP27B1, CYP2B6, CYP2R1, CYP2W1, CYP4V2, D2HGDH, DAB2, DAGLA, DAGLB, DAPK3, DBN1, DBNL, DCBLD2, DCP1B, DCTN1, DDB1, DDC, DDIT3, DDX1, DDX20, DDX5, DDX54, DDX6, DEAF1, DEDD, DEGS2, DERL2, DGAT1, DGAT2, DGKZ, DGUOK, DHCR24, DHFR, DHODH, DHPS, DHRS2, DHTKD1, DHX9, DICER1, DIXDC1, DKC1, DKK1, DLAT, DLD, DLK2, DLL4, DMAP1, DMPK, DNA2, DNAAF19, DNAH5, DNAJA1, DNAJB6, DNAJC13, DNAJC9, DND1, DNM1L, DNMT1, DNMT3A, DNMT3B, DOCK4, DOCK5, DOCK7, DOHH, DPAGT1, DPEP1, DPM3, DPYSL2, DROSHA, DTD1, DTYMK, DUSP2, DUSP22, DUSP3, DUSP6, DVL1, DVL3, DYNC1LI1, DYNC1LI2, DYNC2H1, DYNLT1, E2F1, E2F3, E2F4, E2F8, E4F1, EDN1, EEF1E1, EEF2, EFNB2, EHD1, EHD2, EIF2A, EIF2AK1, EIF2AK4, EIF2B1, EIF2B2, EIF2B3, EIF2B4, EIF2B5, EIF2S1, EIF3E, EIF3I, EIF3J, EIF4E, EIF4EBP2, ELF5, ELK1, ELL3, ELMO1, ELOVL6, EMD, EMP2, ENDOG, ENG, ENOPH1, EP300, EPB41L2, EPHA2, EPHB3, EPM2A, EPM2AIP1, EPN1, EPOR, EPS8, ERAP1, ERBB2, ERCC3, ERCC5, ERCC6, EREG, ERH, ERLEC1, ERLIN2, ERN2, ETFB, ETNK1, ETS1, ETV2, ETV5, EXOSC10, EXOSC2, EXOSC3, EXOSC4, EXOSC5, EXOSC6, EXOSC7, EXOSC8, EXOSC9, EXTL2, F12, F2R, F5, F8, FAAH, FABP5, FADS3, FAF2, FANCC, FANCF, FANCM, FARSB, FASN, FASTKD5, FBXL15, FBXO22, FBXW5, FBXW8, FECH, FEN1, FER, FGF19, FGF9, FGFR2, FGFR3, FGFR4, FGFRL1, FIBP, FIG4, FIS1, FKBP1A, FLNA, FLOT2, FLT3LG, FLVCR1, FMNL3, FMR1, FOLR1, FOSB, FOXA1, FOXA2, FOXJ1, FOXO1, FOXO4, FPGS, FRK, FRMD4B, FRS2, FSCN1, FTH1, FTO, FTSJ3, FUCA2, FURIN, FXN, FYN, FZD1, FZD2, FZD3, G6PC3, GAA, GAB2, GADD45A, GALK2, GAPDHS, GART, GAS2L1, GATA2, GATA3, GATAD2A, GBA2, GBF1, GCC2, GCH1, GCHFR, GCNT2, GDE1, GDF11, GEN1, GET4, GFI1, GGPS1, GGT1, GGT6, GIPR, GJB1, GJB2, GJB6, GK, GLI2, GLRX, GLT8D1, GLUD1, GLUL, GLYCTK, GMIP, GMPS, GNA11, GNA13, GNAI1, GNAI2, GNAS, GNB1, GNB1L, GNB2, GNG12, GNG5, GNG7, GNL3L, GNPAT, GNPDA1, GNPNAT1, GNPTAB, GNS, GOLGA2, GOLGA5, GORASP1, GOT2, GPAM, GPC2, GPD1L, GPS2, GPX1, GPX8, GRHL2, GRHL3, GRIN1, GRN, GSK3A, GSK3B, GSTO1, GTF2F1, GTF2F2, GTF2H1, GTF2H4, GTF2H5, GTF3C2, GTPBP8, GUK1, GULP1, GZF1, HBEGF, HDAC2, HDAC4, HEBP2, HES1, HIF1A, HIPK2, HJURP, HMBS, HMGA1, HMGA2, HMGB1, HMGB2, HMGCR, HMGCS2, HMGN5, HNF1A, HNMT, HNRNPA1, HNRNPF, HNRNPK, HNRNPM, HNRNPU, HOXA2, HOXA3, HOXA5, HOXB13, HOXB2, HOXB7, HOXB8, HPCA, HPRT1, HPSE, HRH1, HS3ST1, HSD17B10, HSD17B4, HSD17B7, HSF1, HSP90AA1, HSPA2, HSPA8, HSPB1, HSPD1, HSPG2, HSPH1, HTT, HUS1, HYAL2, IBA57, ICAM3, ID2, IDE, IDH1, IDH3A, IDH3B, IDH3G, IER3IP1, IFNGR2, IFRD1, IFT140, IFT20, IFT54, IGF1R, IKBKB, IKBKE, IKBKG, IL18, IL4R, IMPDH2, INPP1, INPP5J, INPP5K, INPPL1, INSR, IP6K2, IPO4, IRAK1, IRAK2, IRF3, IRF7, IRS1, IRS2, IRX2, IRX5, ISG15, ISL1, ISL2, ITFG2, ITGA1, ITGA2, ITGAV, ITGB1BP1, ITGB3BP, ITGB5, ITGB7, ITM2B, ITPR1, ITPR2, ITSN1, IVD, JAG1, JAG2, JAK1, JPH1, JUN, JUP, KANK1, KAT2A, KATNB1, KCNC3, KCNH2, KCNJ11, KCTD13, KCTD17, KDM1A, KDM2B, KDM5C, KDM6B, KIDINS220, KIF18A, KIF7, KIF9, KIFC3, KITLG, KLHL21, KMT2E, KPNA1, KPNA3, KRAS, KRIT1, KRT18, KRT8, KYNU, L3MBTL1, L3MBTL3, LAMB1, LAMC1, LAMP1, LAMTOR1, LAT, LATS2, LCK, LCMT1, LCMT2, LDB1, LDLR, LFNG, LGALS9, LGR4, LGR5, LHX4, LIG3, LIG4, LIN52, LIN7C, LMCD1, LMNA, LMO4, LPAR2, LPAR6, LPCAT1, LPCAT3, LPXN, LRIG1, LRP5, LRWD1, LSM4, LSM5, LTB4R, LYZ, MACF1, MAD1L1, MAD2L2, MAGED1, MAGI2, MAN2B2, MAP1LC3B, MAP2K3, MAP2K6, MAP2K7, MAP3K11, MAP3K7, MAPDA, MAPK7, MAPK8, MAPKAP1, MAPKAPK5, MASTL, MAT2A, MAVS, MBD3, MBTPS2, MC1R, MCCC2, MCM4, MCM8, MCTS1, MDH2, MDK, MDM2, MECP2, MED1, MED10, MED12, MED13, MED25, MED26, MED4, MED8, MEGF8, MEIS1, MEN1, MEPCE, MET, MEX3C, MFF, MGAT1, MGAT5, MGLL, MGMT, MGST1, MGST2, MICAL1, MICALL1, MID1, MIDN, MIEN1, MIS12, MITD1, MKKS, MKS1, MLH3, MLKL, MLST8, MLX, MLXIPL, MLYCD, MMACHC, MMGT1, MMRN2, MNS1, MOGAT3, MORF4L2, MPDU1, MPG, MREG, MRPL11, MRPL15, MRPL44, MRPL9, MSH3, MSN, MSRA, MSX2, MTAP, MTCH2, MTHFD1, MTHFD2L, MTHFS, MTM1, MTMR2, MTMR6, MTOR, MTPAP, MTSS1, MTX1, MUC2, MUC3A, MVK, MYADM, MYBBP1A, MYC, MYD88, MYH10, MYL5, MYLK, MYO7A, NAA20, NAA25, NAA50, NAB1, NACA, NACC2, NAF1, NAGK, NAGLU, NAGPA, NAPA, NAT10, NAT9, NBN, NCBP1, NCBP2, NCK2, NCOA1, NCOR1, NCS1, NDRG4, NDST1, NDUFA10, NDUFA13, NDUFA5, NDUFA9, NDUFB10, NDUFB11, NDUFB9, NDUFS6, NDUFV2, NECAB3, NEDD4, NEIL1, NEK6, NEU3, NEUROG3, NF1, NF2, NFE2L2, NFIB, NFKB1, NFKBIA, NFKBIB, NFKBID, NFKBIE, NFYC, NHERF1, NIN, NINJ1, NIPA1, NIPBL, NLE1, NLGN2, NLN, NMB, NME1, NME3, NME6, NMI, NMT1, NMUR2, NOB1, NOC2L, NOP2, NOS1AP, NOSTRIN, NOTCH1, NOTCH2, NOX1, NPC2, NPHP1, NPM1, NPM2, NPR2, NPRL3, NQO1, NR0B2, NR1D1, NR1H2, NR1H3, NR2C2, NR2F6, NR4A2, NR5A2, NRAS, NSD1, NSMAF, NSMCE2, NTHL1, NUBP1, NUCLEOLIN, NUDT13, NUDT16, NUDT3, NUDT9, NUMA1, NUMBL, NUP160, NUP188, NUP214, NUP62, NUP93, NUTF2, OASL, OBSL1, ODC1, OFD1, OGDH, OGG1, OGT, OMA1, ONECUT2, ORAI2, ORC4, ORC6, ORMDL2, OSR1, OSR2, OTUD5, OVOL2, OXSR1, PABPC1, PACS1, PAF1, PAFAH1B1, PAK1, PALM, PALS1, PAN3, PARD6A, PARK7, PARM1, PARP1, PARP3, PARP4, PARVA, PAWR, PAX8, PBLD, PC, PCBD1, PCBP1, PCCA, PCDHB14, PCID2, PCNA, PCSK9, PCYT2, PDCD6, PDE3B, PDE5A, PDE7A, PDGFA, PDHA1, PDHB, PDHX, PDK2, PDK4, PDPK1, PDX1, PDZD11, PDZD7, PELI3, PEMT, PES1, PEX14, PEX26, PFAS, PFKFB2, PFKM, PFN1, PGM2, PHB1, PHB2, PHF23, PHKA1, PHKG2, PHPT1, PIBF1, PICK1, PIGC, PIGG, PIGM, PIK3AP1, PIK3C2A, PIK3C3, PIK3R1, PIK3R2, PIKFYVE, PIN1, PINX1, PIP5K1C, PITX1, PKD2, PKD2L1, PKDCC, PKN1, PLA2G4F, PLA2G6, PLA2R1, PLCB1, PLCB4, PLCD3, PLCG1, PLCL2, PLD2, PLD6, PLEKHG2, PLEKHG4, PLK2, PLXNA2, PLXNA3, PLXNB3, PMM2, PNP, PNPLA2, PNPLA6, PNPLA8, PNPT1, PODXL, POFUT3, POGLUT1, POLA2, POLB, POLD2, POLE2, POLM, POLR1A, POLR1B, POLR1C, POLR2A, POLR2D, POLR2G, POLR2H, POLR2J, POLR2K, POLR2L, POLR3A, POLR3C, POLR3H, POP7, POR, PPARD, PPARG, PPAT, PPFIA3, PPHLN1, PPIB, PPIF, PPIL2, PPM1F, PPP1R12A, PPP1R15A, PPP1R7, PPP1R9B, PPP2CA, PPP2CB, PPP2R1A, PPP2R1B, PPP2R3B, PPP2R5B, PPP3CA, PPP3R1, PQBP1, PRDX1, PRDX5, PRELID1, PRKAA1, PRKAB2, PRKACA, PRKACB, PRKAG1, PRKAG2, PRKAR1A, PRKAR1B, PRKAR2A, PRKCE, PRKCG, PRKD2, PRKX, PRLR, PRMT1, PRMT3, PRMT5, PRMT6, PRNP, PROM1, PROX1, PRPF19, PSEN1, PSEN2, PSENEN, PSMA7, PSMB5, PSMC2, PSMC3, PSMC4, PSMC5, PSMD13, PSMD14, PSMD3, PSMD8, PSMG2, PTBP1, PTCD2, PTCH1, PTGES2, PTGS2, PTPN11, PTPN2, PTPN3, PTPN6, PTRH2, PTS, PTTG1, PVR, PYCARD, PYCR1, QDPR, QPRT, RAB13, RAB15, RAB17, RAB27A, RAB3A, RAB7A, RAB8B, RAC2, RAC3, RAD1, RAD50, RAD51C, RAF1, RALB, RAMP1, RAN, RANBP2, RAP2A, RAPGEF1, RAPGEF3, RARA, RARRES2, RASA3, RASD1, RASGRF2, RASL10B, RB1, RBM4B, RBP4, RC3H1, RC3H2, RCC2, RDH10, RDH11, RDH14, REEP4, RELA, RELB, REPIN1, RFC2, RFC3, RFC4, RFFL, RGS14, RGS19, RGS2, RHOD, RHOG, RHOQ, RHOT2, RILPL1, RIPK1, RIPK2, RIPK3, RMI2, RNASEH2A, RNASEH2B, RNF10, RNF126, RNF144B, RNF187, RNF207, RNF4, RNF6, ROCK2, ROGDI, RPA2, RPAP2, RPE, RPH3AL, RPL22, RPL23A, RPL24, RPL29, RPL3, RPL31, RPL5, RPL6, RPS10, RPS13, RPS14, RPS19, RPS27A, RPS28, RPS3, RPS5, RPS6, RPS6KB1, RPTOR, RRAGB, RRAS2, RRS1, RSU1, RTF1, RTN4RL2, RUFY3, RUNX1, RUNX2, RUVBL2, RWDD3, RXRA, S100A13, S100A6, S1PR2, SAMHD1, SAP18, SARM1, SART1, SASH1, SATB1, SAV1, SBNO2, SCAMP5, SCFD1, SCFD2, SCIN, SCN1B, SCP2, SCYL2, SDC1, SDCBP, SDF2, SDF2L1, SEC14L1, SEC31A, SEC61A1, SEH1L, SEMA3A, SEMA3C, SEMA3F, SEMA4A, SEMA4C, SEMA6C, SENP2, SERPINB5, SERPINB8, SERPINH1, SESN2, SETD1A, SETD2, SETDB1, SETDB2, SETMAR, SF3B4, SGK1, SGMS1, SGTA, SH2B1, SH2D3A, SH3BGRL3, SHC1, SHH, SHMT1, SHROOM3, SIAH1, SIGIRR, SIPA1, SIRT2, SIRT3, SIRT6, SIRT7, SKI, SKIL, SKP2, SLC12A9, SLC19A1, SLC1A1, SLC25A12, SLC25A13, SLC25A15, SLC25A16, SLC25A23, SLC25A32, SLC25A33, SLC25A42, SLC26A1, SLC26A2, SLC27A1, SLC27A4, SLC27A5, SLC2A12, SLC2A8, SLC30A7, SLC35B1, SLC35C1, SLC35D2, SLC35H1, SLC36A4, SLC38A2, SLC38A5, SLC38A7, SLC39A13, SLC39A3, SLC39A4, SLC39A6, SLC39A8, SLC3A2, SLC43A1, SLC44A2, SLC44A3, SLC45A3, SLC4A4, SLC5A6, SLC67A1, SLC7A11, SLC7A2, SLC8A2, SLC9A8, SLC9B2, SLITRK6, SMAD1, SMARCA4, SMARCAD1, SMARCC2, SMARCD1, SMARCD3, SMARCE1, SMC2, SMOX, SMPD2, SMPD4, SMPDL3B, SMS, SMTN, SMUG1, SMURF2, SMYD3, SNAI1, SNAP23, SNAP29, SNAPC4, SNAPIN, SNCG, SND1, SNF8, SNRPB2, SNRPC, SNRPD2, SNRPD3, SNRPE, SNRPF, SNRPG, SNX12, SNX33, SOAT1, SOCS3, SOCS4, SOD1, SOD2, SORBS2, SOS1, SOX4, SOX9, SPCS3, SPDEF, SPEF2, SPINK1, SPINK5, SPR, SPTBN2, SPTBN4, SPTBN5, SPTLC1, SQSTM1, SRA1, SRD5A1, SRF, SRGAP2, SRI, SRSF10, SRSF2, SRSF5, SRSF6, SRSF7, SS18L1, SSBP3, ST3GAL1, ST3GAL2, ST3GAL5, ST6GALNAC6, STAP2, STARD13, STAT3, STAT5A, STAT5B, STAT6, STEAP1, STEAP3, STIM2, STK11, STK36, STK4, STK40, STMN3, STOML2, STRA6, STRADB, STRAP, STS, STT3A, STX10, STX2, STX4, STX5, STX7, STXBP1, STXBP3, STXBP6, SULF2, SULT1A1, SUMO1, SUPT6H, SYCP2, SYK, SYNCRIP, SYNE1, SYNE2, SYNJ1, SYS1, SYTL5, SYVN1, SZT2, TAF11, TAF12, TAF6, TAF8, TALDO1, TANK, TAPBP, TARBP2, TARDBP, TATDN1, TBC1D16, TBC1D20, TBCE, TBK1, TBX6, TCF3, TCF7, TCHP, TCIRG1, TDG, TEAD1, TEAD3, TELO2, TERF1, TERF2, TERF2IP, TESC, TFAP4, TFDP1, TFDP2, TFE3, TGFB1, TGFB2, TGFBR1, TGIF2, TGM2, TGS1, THAP1, THBS1, THBS3, THEM4, THOC1, THOC5, THOC7, TIA1, TICAM1, TIMM13, TIMM23, TIMM44, TIMM50, TIMP1, TINF2, TIPE3, TIPIN, TJP2, TK2, TLE1, TLR4, TM7SF2, TMC8, TMEM129, TMEM201, TMEM33, TMEM64, TMEM79, TMX3, TNFAIP1, TNFRSF1A, TNIP2, TNKS, TNNI1, TNNI3, TNRC6C, TOLLIP, TOMM40, TOP3A, TOPORS, TOR1A, TP53, TP53BP1, TP53RK, TP73, TPM1, TPM2, TPM3, TPM4, TPP1, TPPP, TPPP3, TPR, TRA2B, TRADD, TRAF2, TRAF6, TRAM2, TRAP1, TRAPPC10, TRIAP1, TRIM11, TRIM24, TRIM25, TRIM28, TRIM32, TRIM33, TRIM35, TRIM37, TRIM5, TRIM62, TRIP13, TRIP6, TRMT1, TRMT112, TRMT61A, TRNP1, TRNT1, TRPV1, TRRAP, TSC1, TSC2, TSEN15, TSG101, TTLL4, TUBG1, TUBGCP2, TUBGCP4, TUBGCP6, TUSC2, TWF2, TXK, TXLNG, TXN, TYMS, TYRO3, U2AF2, UBA3, UBA52, UBASH3B, UBB, UBE2D1, UBE2G2, UBE2L3, UBE2M, UBE2O, UBQLN4, UBTF, UBXN1, UCK1, UCK2, UCKL1, UGDH, UGGT1, UGT1A10, UGT1A8, UMPS, UNG, UPF1, UPP1, UQCRB, USF1, USH1C, USP13, USP14, USP20, USP21, USP39, USP4, USP47, UST, UXS1, VAC14, VAMP8, VANGL2, VASP, VAV2, VCP, VEGFA, VEGFB, VGF, VHL, VIL1, VPS11, VPS28, VPS37C, VTI1A, VTI1B, WDR19, WDR35, WDR5, WDR77, WFS1, WNK1, WNK2, WNK4, WNT11, WNT2B, WNT7B, WRN, WWC1, WWOX, XPA, XPC, XPO1, XPO6, XRCC1, XRCC2, XRCC5, YIF1A, YKT6, YWHAB, YWHAG, YWHAH, YY2, ZBTB1, ZBTB17, ZC3H12A, ZC3H8, ZC3HAV1, ZC3HC1, ZDHHC5, ZDHHC6, ZFP91, ZFPM1, ZGPAT, ZHX3, ZMIZ1, ZMYND11, ZNF207, ZNF35, ZNF358, ZNF385A, ZNF580, ZNF675, ZNF830, ZP3, ZSWIM7, ZYX

Column: KCCY_A_2402191_SM0083.xlsx-CCL218-HighGene1
Genes (790): ABCB1, ABCG1, ABHD12, ABHD5, ACAD10, ACADS, ACO2, ACSM3, ACSS2, ACTR1B, ACVR1, ACVR2A, ADAM8, ADCY6, ADD1, ADH6, ADM, ADORA2B, ADRB1, ADSL, AGRN, AHCYL1, AHI1, AKAP12, AKR7A2, ALDH18A1, ALDH5A1, ALDH7A1, ALDOA, ALG10B, AMIGO2, AMOT, AMPD3, ANAPC10, ANO1, APAF1, APH1A, APLP1, APOBEC3C, APOBEC3F, APP, AQP1, ARAP1, ARF6, ARID4B, ARL4C, ARL6IP1, ARL6IP5, ARPC2, ARRDC3, ARSK, ASCC1, ASS1, ATAD1, ATAD2, ATF2, ATG5, ATM, ATP13A2, ATP2A2, ATP2B1, ATP6AP2, ATP6V1E1, ATP6V1H, ATP7A, ATP7B, ATP8B1, ATP8B3, ATXN10, AURKA, AXIN2, AXL, AZIN1, B2M, BAHD1, BANK1, BARD1, BBS2, BBS4, BCKDHA, BCL10, BIRC2, BIRC3, BLM, BLVRA, BMP2, BMP4, BMPR2, BRAF, BRK1, BST2, BTBD9, BUB3, C1GALT1, C1QTNF6, CA9, CAB39L, CALCOCO2, CALM2, CALM3, CAMK2D, CANX, CAPZA1, CARD8, CASP7, CASP8, CAST, CCNA2, CCNB1, CCNB2, CCNC, CCND1, CD164, CD46, CD47, CD9, CDA, CDC20, CDC25C, CDC50A, CDC7, CDH1, CDH17, CDH3, CDK1, CDK2, CDK4, CDK5RAP2, CDKN1A, CDKN1B, CDON, CDT1, CENPA, CEP57, CFL2, CHEK2, CHMP2B, CHMP4B, CHMP6, CHST11, CMPK1, CNOT6L, CNOT8, COG4, COL17A1, COL7A1, COQ5, COX15, COX19, CPEB2, CPT1A, CRAT, CREB1, CRTC3, CRYL1, CSGALNACT2, CSNK2A1, CTH, CTNNA1, CTNNB1, CTNNBIP1, CTPS2, CTSB, CTSD, CTTN, CUL7, CXCL16, CYP1B1, CYP4F3, DAB2IP, DAPK2, DARS2, DCK, DCLRE1B, DCPS, DDB2, DDIT4, DDR1, DDX23, DEDD2, DEGS1, DERL1, DGKE, DHCR7, DHRS3, DHX58, DISP1, DLG3, DNAJA4, DNAJB1, DNASE2, DNM2, DPP4, DPY19L1, DSG2, DSP, DTNBP1, DUSP1, DUT, DYRK1A, DZIP3, ECE1, ECT2, EDN2, EEA1, EED, EEF2K, EGFR, EGLN1, EGLN3, EGR1, EGR2, EIF2AK2, EIF3D, EIF4A2, ELL, ELOVL1, ENO1, ENPP4, EP300, EPAS1, EPB41L5, EPHB2, EPS15, ERBB2, ERCC2, ERI1, ERLIN2, EXOC5, EXT1, EZR, F11R, F2RL1, FA2H, FABP1, FADD, FAH, FANCD2, FARS2, FAS, FASTKD2, FBXL5, FBXO11, FBXO5, FBXO7, FDFT1, FDXACB1, FEZ2, FIGNL1, FKBP14, FLCN, FMO5, FOS, FOXD1, FOXO3, FUCA1, FUT3, FXR1, FZD6, FZD7, GAB1, GABARAPL2, GAD1, GATA3, GATA6, GCLM, GFPT1, GLI2, GM2A, GMPS, GNAI3, GNAQ, GNB5, GNG7, GPD1, GPX3, GRB2, GRK5, GSK3B, GSN, GSTO2, GTSE1, HAS2, HBS1L, HDAC1, HDAC5, HDAC6, HEXB, HFE, HHAT, HIBADH, HK1, HK2, HLA-A, HMGCL, HMGCR, HMMR, HMOX1, HPS4, HSD17B11, HSD3B7, HSP90AA1, HSP90AB1, IARS2, IBTK, ICAM1, ID1, IDS, IFIH1, IFNAR1, IFT122, IFT172, IL15, IL1RN, IL2RG, IMMP2L, IMPA1, IMPACT, ING2, ING4, INPP5D, INPP5F, INSIG1, INSIG2, INSR, INTS2, IPMK, IQCB1, IQGAP1, IQGAP2, IRAK4, IRF5, IRF6, ITGB1, ITGB7, ITPKB, ITPR3, JAK2, JAK3, JUN, JUNB, KALRN, KAT2B, KCNE3, KCNQ1, KCTD11, KDM1A, KDM3A, KDM5B, KDM6A, KIF16B, KIF20B, KIF23, KIF27, KIF2C, KIF5B, KLF10, KLF2, KLF4, KLF5, KLF9, KPNA5, KRR1, KRT15, KRT19, LAMA5, LAMB2, LDHA, LIF, LIG1, LIMD1, LMNA, LMNB1, LNX1, LPIN1, LPIN3, LRP1, LRP11, LRP5, LRP8, LSM11, LYN, MAD2L1, MAD2L1BP, MAFB, MAGT1, MALT1, MAN1C1, MAOB, MAP2K1, MAP2K4, MAP2K5, MAP3K4, MAP3K6, MAP3K7, MAP3K8, MAPK1, MAPK11, MAPK14, MAPK3, MAPK9, MBD1, MBD4, MCM5, MCU, MDM2, MED30, MEF2A, MGAT3, MICA, MMAA, MMP14, MMP7, MON2, MOV10, MPI, MRI1, MRPL13, MRPS18A, MSX2, MTF2, MTHFD2, MUC1, MUC13, MUC5B, MXI1, MYB, MYH14, MYH9, NAA30, NANOS1, NBN, NCBP1, NCK1, NCOA2, NCSTN, NDFIP1, NDNF, NDRG1, NDUFV1, NEDD4, NEIL2, NEK2, NFS1, NFYA, NOL3, NPNT, NRP1, NSA2, NUDT12, NUDT18, NUP153, NUP37, NXPH4, OCLN, OPLAH, OPTN, ORC1, OSGEPL1, OVOL1, PACSIN2, PADI2, PAK2, PANK3, PAOX, PAPOLA, PAPSS1, PARP16, PARP2, PBX3, PCCB, PCM1, PDE4D, PDGFB, PDIA3, PDK1, PDS5A, PDXK, PDZK1, PELI1, PELO, PER1, PEX11A, PEX13, PEX3, PEX5, PEX7, PFKFB3, PFKFB4, PGK1, PGM1, PI4KB, PIAS1, PICALM, PIGF, PIGK, PIK3C3, PIK3R1, PIM1, PIM3, PINK1, PITX2, PIWIL4, PKP2, PLA2G12A, PLA2G4A, PLAU, PLCB1, PLCE1, PLOD1, PLOD2, PLSCR1, PLXNB2, PLXND1, PMAIP1, PMEL, PML, POLD3, POLH, POLL, POLR2C, POLR3GL, POMT1, PPARA, PPARD, PPAT, PPM1A, PPM1B, PPP1CA, PPP1CB, PPP1R13L, PPP2CB, PPP2R2A, PPP2R5A, PPP3CC, PRDX4, PRIM1, PRKAA1, PRKCA, PRKCD, PRKCE, PRKCZ, PRKDC, PRKG2, PROM2, PROS1, PRPS2, PSAT1, PSD4, PSIP1, PSMA2, PSMC1, PSMD10, PSMG4, PTAFR, PTEN, PTGES3, PTGR1, PTK2B, PTK6, PTK7, PUS10, PXN, PYGL, QSOX1, RAB11A, RAB11FIP5, RAB1A, RAB27A, RAB5A, RAB5C, RAB6A, RACGAP1, RAD51, RAD51B, RAD54B, RAE1, RAF1, RANBP6, RAP1A, RASA2, RBM22, RBPJ, RBX1, RDX, REL, RETSAT, RFK, RHOA, RHOB, RHOT1, RHOU, RICTOR, RIGI, RNASEL, RNF139, RNF169, RNF2, RNF20, RNF216, ROCK1, RORC, RPA1, RPA3, RPL39, RPL41, RPN2, RRAGA, RRM2B, RRP7A, RSRC1, RUNX2, RUVBL2, RXRA, S100A14, SAMM50, SAP30, SAT1, SCARB1, SDC1, SDC4, SDHA, SEC24A, SEC24B, SEC61G, SEMA4B, SERPINE2, SGCB, SGK2, SH3GLB1, SH3YL1, SHMT2, SIRT1, SIRT5, SKIC8, SKP1, SLC11A2, SLC12A4, SLC16A3, SLC22A4, SLC25A17, SLC25A36, SLC2A13, SLC35A3, SLC39A1, SLC39A5, SLC3A1, SLC6A20, SLC6A8, SLC7A7, SLC9A6, SMAD2, SMAD3, SMAD4, SMAD5, SMAD7, SMC4, SMPD1, SMPD3, SMPDL3A, SNIP1, SNX16, SNX2, SNX9, SOCS3, SORBS1, SP1, SP6, SPATA7, SPINT1, SPNS2, SPPL3, SPRY1, SRC, SREBF1, SREBF2, SRRM1, ST3GAL3, ST8SIA6, STAT1, STAT5A, STK17B, STT3B, STX12, SUCLG2, SUN2, SUPT16H, SYK, SYNJ1, SYT17, TAB1, TAF1, TAF1B, TAF5, TBL1XR1, TBP, TBX3, TCEA1, TCEA3, TFEB, TFRC, TGFBR1, TGFBR3, TH, THRB, TIPARP, TLR3, TLR6, TMBIM6, TMED10, TMEM106B, TMEM107, TMEM59, TMF1, TMPRSS2, TNC, TNFAIP3, TNFRSF11A, TNFSF10, TNFSF9, TNKS, TNNC1, TNRC6B, TOB2, TOMM20, TOMM22, TOP2A, TOR1B, TPCN2, TPI1, TPR, TPX2, TRAF6, TRIB1, TRIB3, TRMT1L, TRMT61B, TRPM4, TSC22D3, TSKU, TSPAN5, TUBA1C, TUBGCP3, TULP3, TYMS, UBE2B, UBE2D3, UBE2J1, UBE2L6, UBQLN1, UGT8, UHMK1, ULK1, UQCRC2, USP25, USP28, USP3, USP30, VAMP2, VAMP3, VAMP4, VAPA, VDAC2, VDR, VEGFA, VKORC1, VLDLR, VPS33B, VPS35, VPS41, VPS4B, WASF2, WDFY1, WDR33, WDR55, WDR62, WHAMM, WRAP53, XBP1, XDH, XPNPEP3, XPO1, XPO5, XRCC6, XRN1, YEATS2, YEATS4, YWHAZ, ZFP36, ZFP36L1

Column: KCCY_A_2402191_SM0083.xlsx-CCL218-HighGene2
Genes (1154): ABCB6, ABCD1, ABCG1, ABCG2, ABHD10, ABHD12, ABHD5, ABI1, ABT1, ACO2, ACOT4, ACOX3, ACSL3, ACSL4, ACSS2, ACVR1, ACVR1B, ACVR2A, ADAM15, ADAM8, ADCY4, ADCY6, ADD1, ADH6, ADM, ADM2, ADORA2B, ADRB1, ADSL, AFG3L2, AGRN, AHCYL1, AHI1, AK2, AK3, AK4, AKR7A3, AKT1, ALDH18A1, ALDH1A3, ALDH9A1, ALDOA, ALDOC, ALG10, ALG10B, AMFR, AMOT, AMPD2, AMPD3, ANAPC10, ANAPC11, ANG, ANGPTL4, ANLN, ANO1, ANO6, ANXA2, ANXA4, AP3S1, APAF1, APC, APH1A, APH1B, APLN, APOBEC3C, APOBEC3F, APP, AQP1, ARAF, ARF6, ARHGEF18, ARHGEF9, ARID2, ARID4A, ARID4B, ARL1, ARL6IP5, ARRDC3, ASAP3, ASH1L, ASPM, ASS1, ATAD1, ATAD2, ATF2, ATF6, ATG3, ATG4C, ATG5, ATM, ATP11B, ATP13A2, ATP1B1, ATP6AP2, ATP6V1E1, ATP6V1H, ATP7A, ATP7B, ATP8B1, ATP8B3, ATXN10, AURKA, AXIN2, AXL, B2M, B3GNT3, B4GALT1, B4GALT4, BARD1, BBS2, BBS4, BCAR3, BCKDHA, BCL10, BCL2L2, BIRC2, BIRC3, BLCAP, BLM, BLNK, BLVRA, BMP2, BMP4, BMPR1A, BMPR2, BRAF, BRCA1, BRCA2, BRK1, BST2, BTBD9, BTG1, BTN3A1, BUB1, BUB1B, BUB3, C1GALT1, C1GALT1C1, CA9, CAB39, CALM2, CALM3, CAMK2D, CAMK2G, CANX, CAPN2, CAPZA2, CASP3, CASP7, CASP8, CAST, CAV1, CCDC22, CCNA2, CCNB1, CCNB2, CCNC, CCND1, CCNO, CCNT1, CD14, CD2AP, CD46, CD9, CDA, CDC20, CDC25C, CDC27, CDC42, CDC50B, CDC7, CDCA5, CDH1, CDH17, CDK1, CDK5RAP2, CDKN1A, CDKN1B, CDKN2C, CDON, CDS1, CDT1, CDX2, CENPA, CENPH, CENPV, CEP152, CEP250, CEP350, CFL2, CHEK2, CHMP2B, CHMP4B, CHMP5, CHST11, CHST14, CHST3, CHUK, CIB1, CITED2, CLCN5, CLDN4, CLIC5, CLK3, CMPK1, CMPK2, CNOT6L, CNOT7, CNOT8, COG4, COG6, COL1A1, COL7A1, COPS2, COQ5, COX7A2L, CPEB2, CPEB3, CPOX, CPT1A, CRABP2, CRAT, CRBN, CREM, CRK, CRKL, CRY1, CSRNP1, CTBS, CTCF, CTH, CTIF, CTNNA1, CTNNB1, CTNNBIP1, CTPS2, CTSB, CTSD, CTTN, CUL4A, CUL4B, CUL7, CXADR, CYP1B1, CYP2J2, CYP4F3, CYTH3, DAB2IP, DAG1, DAPK1, DARS2, DBF4, DCK, DCP1A, DCP2, DCTN4, DCUN1D4, DDB2, DDIT3, DDIT4, DDR1, DDX3X, DEDD2, DENND5B, DERL1, DGAT2, DHCR7, DHX58, DICER1, DISP1, DLD, DLG1, DLG3, DNA2, DNAJA2, DNAJA4, DNAJB1, DNASE1, DNM1, DNM2, DOCK1, DOK1, DPM1, DPP4, DPY19L1, DSC2, DSG2, DSP, DSTN, DTNBP1, DUSP3, DUT, DVL2, DYRK1A, DYRK2, DZIP3, E2F2, ECE1, ECM1, ECT2, EDN2, EED, EFNA1, EFNA5, EFNB1, EGFR, EGLN1, EGLN3, EGR1, EGR2, EIF2AK2, EIF2AK3, EIF2S1, EIF2S2, EIF2S3, EIF3D, EIF4A2, EIF4A3, EIF4B, ELL, ELOVL1, ENO1, ENO2, ENTPD5, EP300, EPAS1, EPB41L5, EPHB2, EPS15, EPS8, ERBB2, ERBB3, ERCC2, ERCC4, ERI1, ERI2, ERLIN2, ERRFI1, ESPL1, ESYT2, EXOC1, EXOC8, EXOSC1, EXT1, EZR, F2RL1, FA2H, FABP1, FADD, FAF1, FAH, FAS, FBXL5, FBXO4, FBXO45, FBXO5, FBXW11, FDFT1, FDXACB1, FER, FGD2, FLNA, FNBP1L, FOS, FOSL2, FOXM1, FOXO3, FRS2, FSTL3, FUT3, FUT8, FXR1, FZD4, FZD5, FZD7, GAB1, GAB2, GABARAPL2, GAD1, GADD45B, GAPDH, GART, GATA3, GATA6, GBP1, GCLC, GCLM, GCNT3, GEMIN2, GFPT1, GGA1, GINS4, GLG1, GLI2, GM2A, GMPS, GNA14, GNAI3, GNAQ, GNB5, GNG12, GNG7, GOLGA1, GPAA1, GPC1, GPI, GPX3, GRB10, GRB2, GRK5, GRK6, GSK3B, GSN, GSTO2, GTF2H3, GTPBP1, GYS1, H6PD, HADH, HAS2, HBS1L, HCAR2, HDAC1, HDAC11, HDAC3, HDAC4, HDAC5, HDAC6, HDGF, HEPH, HERPUD1, HES1, HEXA, HEXB, HFE, HHLA2, HIBADH, HIF1A, HK2, HLA-A, HLA-B, HLCS, HMGCL, HMGCR, HMGCS1, HMOX1, HNF4A, HOOK2, HOXA5, HPN, HPS4, HSD17B11, HSD3B7, HSP90AA1, HSP90AB1, HSPA8, HTT, IBTK, ICAM1, IDH2, IDI1, IFIH1, IFIT1, IFNAR1, IFNAR2, IFNGR1, IFT172, IFT70A, IL15, IL18, IL1RN, IL2RG, ILK, IMMP2L, IMPA1, IMPACT, ING2, ING4, INPP5B, INPP5D, INPP5F, INSIG1, INSIG2, INSR, INTS7, IPMK, IQCB1, IQGAP1, IQSEC2, IRF1, IRF5, ITGA3, ITGAV, ITGB1, ITGB4, ITM2C, ITPKA, ITPKB, ITPR3, ITSN1, JAK2, JAK3, JMJD6, JMY, JUN, JUNB, KAT2B, KAT7, KCNN4, KCNQ1, KDM1A, KDM3A, KDM5B, KDM6A, KIF11, KIF14, KIF1B, KIF23, KIF5B, KLC4, KLF2, KLF4, KLF5, KLF9, KMT2C, KPNA2, KPNA5, KPNB1, KRAS, KRT19, KRT8, KSR1, LAMA3, LAMA5, LAMB2, LAMC2, LATS1, LDHA, LDLRAP1, LEPR, LHPP, LIAS, LIF, LIG1, LIMA1, LIMD1, LIPA, LMAN2, LMBRD1, LPIN1, LPIN3, LRP1, LRP5, LRP6, LRP8, LRRC66, LSM11, LSM6, LTA4H, LYN, LYPD3, MAD2L1, MAFF, MAGT1, MALT1, MAN1A1, MAOB, MAP2K1, MAP2K2, MAP2K4, MAP2K5, MAP3K4, MAP3K5, MAP3K6, MAP3K8, MAPK1, MAPK11, MAPK14, MAPK3, MAPK9, MAPKAPK2, MARCKS, MBD1, MBTPS2, MCM6, MCU, MDM2, MDM4, MED1, MEF2A, MELK, METAP1, MGAT4A, MGST3, MICA, MILR1, MKNK1, MLH1, MMAA, MMP14, MMP7, MORF4L1, MOV10, MRI1, MRPL33, MSH6, MSX2, MTCH1, MTHFD1L, MTHFD2, MTR, MUC1, MUC17, MYB, MYH14, MYH9, MYO18A, MYO5B, MYO6, NAA30, NAB2, NAGA, NANOS1, NBN, NCAPD2, NCBP1, NCK1, NCKAP1, NCOA2, NCOA3, NCSTN, NDEL1, NDFIP1, NDFIP2, NDRG1, NDST2, NDUFS1, NDUFV1, NEDD1, NEDD4, NEDD4L, NEIL2, NEK2, NFATC2, NFATC4, NFS1, NFYA, NHERF1, NHERF4, NIPAL2, NMD3, NMU, NOD1, NOL3, NOTCH2, NRBF2, NRP1, NSA2, NSUN3, NSUN4, NUBPL, NUDT12, NUDT21, NUDT7, NUMB, NUP107, NUP153, NUP37, NUP43, NUP54, OCLN, OCRL, OGDH, OPLAH, OPTN, ORC1, OS9, OSGEPL1, OVOL1, OXR1, OXSM, P2RX4, P2RY2, P4HA1, PACSIN2, PADI1, PAK1, PAK2, PANK1, PANK3, PANX2, PAOX, PAPOLA, PAPSS1, PAPSS2, PARP2, PARS2, PAX8, PBX2, PCBP2, PCF11, PCM1, PCSK5, PCYOX1, PDCD6IP, PDE4A, PDE4D, PDE5A, PDE9A, PDGFB, PDK1, PDK3, PDXK, PDZK1, PELI1, PER1, PER2, PER3, PEX11A, PEX13, PEX19, PEX2, PEX3, PEX5, PEX7, PFKFB4, PGK1, PGM1, PGM2, PHF8, PI4KB, PICALM, PIF1, PIGA, PIGK, PIGS, PIGT, PIK3C3, PIK3CA, PIK3CB, PIK3R1, PIK3R4, PIM1, PIM3, PINK1, PIP5K1B, PITX2, PIWIL4, PKP2, PLA2G12A, PLA2G4A, PLA2G6, PLAC8, PLAU, PLAUR, PLCB1, PLCE1, PLSCR1, PLXNB2, PLXND1, PMAIP1, PMEL, PML, PMM1, POLD1, POLD3, POLH, POLQ, POLR2B, POLR3F, POMT1, POT1, PPARA, PPARD, PPARG, PPARGC1B, PPFIA1, PPFIA4, PPID, PPIG, PPM1A, PPM1B, PPM1K, PPME1, PPP1CA, PPP1CB, PPP1CC, PPP1R13L, PPP1R26, PPP2R2A, PPP2R5A, PPP2R5C, PPP3CA, PPP3CB, PPP3CC, PRDX3, PRDX4, PRIM1, PRIM2, PRKAA1, PRKCA, PRKCD, PRKCE, PRKCI, PRKCZ, PRKDC, PRLR, PRMT5, PROS1, PRPS1, PRPS2, PRTFDC1, PSAP, PSAT1, PSEN1, PSMA2, PSMC1, PSMC6, PSMD10, PSMD7, PSMD9, PSPH, PTAFR, PTEN, PTGES, PTGES3, PTGR1, PTGR2, PTGS1, PTK2, PTK2B, PTK6, PTK7, PTPN1, PTPN14, PTPRO, PUM2, PURA, PXN, PYGL, QSOX1, RAB10, RAB11A, RAB11FIP5, RAB1A, RAB27A, RAB33B, RAB3GAP1, RAB5A, RAB5C, RAB6A, RABGEF1, RAC1, RACGAP1, RAD21, RAD51, RAD51B, RAD54L, RAE1, RAF1, RALA, RANGAP1, RAP1A, RAP1GAP2, RARG, RASD2, RBFOX2, RBM22, RBM42, RBPJ, RBX1, RDX, REEP3, REST, RFC1, RFC5, RGS3, RHBDD1, RHOA, RHOB, RHOT1, RIGI, RNASE4, RNF168, RNF2, ROCK1, RORC, RPA1, RPA3, RPF1, RPF2, RPH3AL, RPL39, RPL41, RPN2, RRAGA, RRM2, RRP7A, RSAD2, RUNX2, RXRA, S100A14, SAMM50, SAP30, SAT1, SAT2, SCAP, SCARB1, SDC1, SDC4, SDHA, SDHAF1, SDHB, SEC23A, SEC24A, SEC24B, SEL1L, SEMA4B, SERINC5, SERPINE1, SERPINE2, SFXN1, SGCB, SGK1, SGK2, SH3GLB1, SHMT2, SHOC2, SIDT2, SIRT1, SIRT5, SKIC8, SLC11A2, SLC12A4, SLC16A3, SLC22A4, SLC25A17, SLC25A38, SLC27A2, SLC29A4, SLC2A1, SLC2A13, SLC30A1, SLC30A5, SLC35A3, SLC35B3, SLC3A1, SLC41A2, SLC6A20, SLC6A8, SLC7A5, SLC7A7, SLC9A1, SLC9A6, SLU7, SMAD2, SMAD3, SMAD4, SMAD5, SMAD6, SMAD7, SMG8, SMPD1, SMPD3, SMPDL3A, SMURF1, SNAPC1, SNIP1, SNX16, SNX2, SNX33, SOCS3, SORBS1, SORL1, SP3, SPATA7, SPINT1, SPIRE1, SPRY1, SPTLC1, SRC, SREBF1, SREBF2, SRP68, SRRM1, ST14, ST3GAL3, ST8SIA6, STAT1, STAT3, STAT5A, STAT5B, STK38, STK4, STRN, STRN3, STT3B, STX12, STX3, STX6, SUCLG2, SUN1, SUPT4H1, SUZ12, SYBU, SYK, SYNJ1, SYT12, SYT7, SYTL3, TAB1, TACSTD2, TAF1, TAF5, TAF9B, TAOK3, TARBP1, TARS2, TBC1D2B, TBL1XR1, TBP, TBX3, TCIRG1, TCN2, TCP1, TEC, TERF1, TFPI, TGFBI, TGFBR1, TGFBR2, TGFBR3, TH, THBS1, THNSL2, THRA, THRB, TIAL1, TINF2, TIPARP, TLR3, TMBIM6, TMED10, TMEM231, TMF1, TNC, TNFAIP3, TNFRSF10B, TNFRSF11A, TNFRSF1A, TNFRSF21, TNFSF10, TNFSF9, TNIK, TNKS, TNNC1, TNNI2, TNNT1, TNRC6B, TOB1, TOMM22, TOMM7, TOP2A, TPCN2, TPI1, TPR, TRAF1, TRAF3IP2, TRAF6, TRERF1, TRIB1, TRIM14, TRIM38, TRIP12, TRIP4, TRMT1L, TRMT61B, TRMU, TRPC1, TRPM4, TRUB1, TSC1, TSC22D3, TSKU, TSLIG3B, TSPAN17, TTC19, TTLL1, TUBA1B, TUBA1C, TUBB2A, TUBGCP3, TUBGCP5, TUFT1, TWSG1, TXNDC11, TYMS, UBC, UBE2B, UBE2D2, UBE2D3, UBE2E2, UBE2J1, UBE2L6, UBE2W, UBQLN1, UBR2, UBR5, UCP2, UFL1, ULK1, UNC13D, UNC5B, UPRT, UQCRC1, USP1, USP16, USP25, USP8, UTP23, VAMP2, VAMP3, VAMP4, VAPA, VAPB, VCL, VCP, VDAC2, VDR, VEGFA, VKORC1, VPS26A, VPS33B, VPS41, WASL, WBP11, WNT7B, WRAP53, XBP1, XDH, XPO1, XPO5, XRCC4, XRCC6, XRN1, XYLT2, YAP1, YOD1, YWHAB, YWHAQ, YWHAZ, ZDHHC3, ZFP36, ZNF451
